Source: Rummagene, which extracts columns of genes from supplementary tables. Genes are given as human symbols even where the study used another organism, and not in the table's order.

Genes (226): ADSS2 AHCYL1 AKAP19 AKT1 AKT2 ALAD ARF5 ARHGAP10 ATG9A ATOH1 B3GALT6 B4GALT7 BCL10 BCL11A BCL2 BCL2L1 BIRC2 BMPR1A BRAF C8B CAMSAP1 CAV1 CBLC CCIN CCND1 CCNE1 CD86 CDC37 CDIN1 CDKN2C CEACAM16 CGREF1 CHD1 CHST8 CIT CITED2 CMIP CNPY2 COQ7 CPD CRADD CRKL CTNNB1 CTSH CYP2S1 DDX31 DLST DSCC1 EGFR ELAVL1 ERBB2 ERBB3 ERCC8 ESR1 EXT1 EXT2 EXTL3 FCHO2 FECH FEN1 FGFR1 FGFR2 FGFR4 FLI1 FLT3 FOXA1 FRS2 FURIN GAB1 GAB2 GATA3 GGT6 GRB2 GTPBP4 H2BC18 HAP1 HDAC1 HIC1 HIPK3 HNF1A HOPX HSP90B1 IGF1R IGSF6 IRF8 IRS1 IRS2 ISL1 ITGA3 JAML KBTBD2 KLB KLF5 KRAS KRT31 L3MBTL3 LAMTOR2 LIF LRP8 LTA4H LZTR1 MAP3K7 MAPK1 MAPKAP1 MAPRE3 MARCHF5 MC5R MCL1 MDM2 MDM4 MEF2D MEP1A MET MIEN1 MITF MLST8 MMS22L MTOR MTPAP MYOZ1 NDUFS7 NFATC2 NFE2L2 NR5A2 OCM PAK2 PARD3 PBX2 PCDHB12 PCM1 PDCL PEA15 PEDS1 PGAP3 PHLDA3 PIK3CA PIK3CB PLCG2 PNKD PNPT1 PPM1D PPP6C PSG3 PTEN PTPA PTPN11 PTPRC RAD17 RAF1 RBM17 RCOR1 RECK RHEB RHNO1 RICTOR RNASE7 RNF216 RNF31 RNH1 RPTOR SACM1L SEMA6C SEPHS2 SHC1 SHOC2 SIK3 SIRPB1 SKP2 SLAMF9 SLC22A17 SLC33A1 SLC35B2 SLC39A1 SLC39A7 SNX27 SOAT1 SOS1 SPDEF SPTSSA STAC2 STAG1 STAT5B STT3A STX4 STXBP3 SYNGR2 TADA2A TEX47 TFAP2A TFAP2C TIMM13 TIPARP TIPIN TIPRL TMEM161B TP53 TP53BP1 TP63 TRAF2 TRIM71 TRIM8 TSHZ1 TTC21A TUBD1 TUBGCP3 UBE2J2 UBE3B UGDH URM1 UROS USP28 USP7 USP8 VAMP5 VHL VPS26A VPS37D WNT7B WSB1 WSB2 WT1 YME1L1 ZBTB10 ZEB2 ZNF117 ZNF253
Column: MSB-16-e9405-s008.xlsx-Dataset_EV7-GeneSymbol
Caption: of 224 and 679 robust pharmacogenomic associations (FDR < 10%) were identified with genomic (**Dataset EV7**)  Dataset EV7  Click here for additional data file

Genes (815): AASDHPPT ABCB1 ABCB4 ABCB6 ABCC1 ABCG2 ABHD17A ABHD17C ABI2 ABT1 ACAT1 ACBD6 ACIN1 ACSM3 ACTA2 ACTC1 ADGRB2 ADIPOR1 ADK AEN AFG2B AHCY AIF1L AIFM2 AKR1B10 AKR1B15 AKR1C2 ALG11 ALG9 ALKBH8 ALOX15B AMTN ANKFY1 ANKIB1 ANKRD37 ANO10 AP1M2 AP3M1 ARCN1 ARFGEF2 ARGLU1 ARHGAP5 ARHGEF10L ARHGEF11 ARHGEF37 ARID1A ARL14EPL ARL15 ARPC4-TTLL3 ASAP2 ASB1 ASH2L ASPHD2 ATIC ATM ATOH8 ATP5F1E ATP5MF ATXN2 ATXN7L1 ATXN7L2 AUTS2 AZU1 B3GLCT B4GALT6 BACC1 BAG6 BAHCC1 BAX BBC3 BCAR1 BCKDK BCL2 BCL2L1 BCL2L11 BCOR BLOC1S2 BLOC1S5 BLTP2 BNIP1 BNIPL BPGM BPI BRD2 BRI3 BSDC1 BTG2 BUD13 BUD31 C11orf98 C14orf119 C6orf62 C6orf89 CACNA1A CACNA2D4 CALCOCO1 CAPN15 CAPZA2 CAPZB CARD9 CARS2 CASC3 CASP8 CAV2 CBFB CBL CBR3 CCDC159 CCDC82 CCNE1 CD164 CD180 CD200 CD2AP CD300LF CDC42BPA CDC42SE1 CDK12 CDK13 CDK2AP1 CDK5RAP1 CDKN1A CDYL CENATAC CEP152 CEP164 CEP170B CERCAM CFAP44 CFD CHAMP1 CHMP4B CHMP7 CHORDC1 CHPF2 CHRNA10 CIAO2B CKAP4 CKLF CLCN6 COMMD10 COQ7 COX10 CPNE1 CPNE4 CPXM1 CSE1L CSF3R CSNK2B CSTF1 CTCF CTNNBL1 CTNND1 CTNS CTR9 CUL1 CUL4A CUL5 CWC25 CWF19L2 CXCL12 CXCL6 CYFIP2 CYP4F3 CYP4V2 CZIB DAPP1 DCAF17 DCAF4 DCAF7 DCBLD1 DCD DCK DCPS DCUN1D5 DDB2 DDHD2 DDX10 DDX50 DDX6 DEK DENND10 DHX35 DISP2 DKK2 DLAT DNAI3 DOCK2 DOCK7 DOLPP1 DPAGT1 DPH1 DPM1 DSN1 DST DUSP6 E2F1 EARS2 EDA2R EEF1E1 EEF2KMT EFR3B EI24 EIF2S2 ELANE ELOA EMC1 EML6 EMP3 ENOPH1 ENTPD4 EP400 EPHA1 ERAL1 ERBB2 ERMAP ERRFI1 ESF1 ETV4 ETV5 EXOC2 EXOSC1 EZH2 FAM156A FARS2 FAS FBF1 FBXL13 FBXL20 FBXO22 FBXO9 FDX1 FDXACB1 FDXR FEM1C FGD6 FGFR2 FIS1 FOXK2 FOXO3 FOXRED1 FREM1 FSTL4 FYRD1 GALK1 GALNT3 GAPVD1 GATB GCLC GDF15 GEMIN5 GEN1 GLB1 GNAI3 GNAQ GNB2 GOLGA8N GOLGA8R GOLGA8S GOLM2 GOT1 GPAA1 GPBP1L1 GPX3 GRAMD1C GRB7 GSTO1 GSTP1 GTF2H4 GTPBP10 H2AC8 H2BC12 HAAO HAUS2 HDAC1 HDX HECW1 HEMK2 HERC2 HEXD HHAT HINFP HMCES HNRNPA1L2 HNRNPD HNRNPU HOXB6 HPS3 HSP90B1 HSPA6 HSPB6 HYOU1 IARS2 IFRD1 IFT52 IGF1R IGFBPL1 IGSF21 IKBIP IL17RA IL2RA ILRUN ING3 INO80 INPP5D INPPL1 INTS2 IPO7 IQCC IRGQ ITFG1 ITGA2 ITGB6 ITPA JOSD1 JRKL KANK1 KAT5 KBTBD3 KBTBD6 KCNAB2 KCNB2 KCNJ14 KCNN2 KDM2B KDM6A KDM8 KIAA0040 KIAA0825 KIAA1671 KIFAP3 KISS1R KITLG KLHL21 KLHL23 KLHL27 KPNB1 KRABD4 KRR1 KYAT1 LASP1 LCMT2 LETM2 LGALSL LIPH LMTK1 LMTK2 LPCAT2 LRP6 LRRC49 LSM1 LYPD6 LYRM1 LYRM4 LYSET MACROH2A1 MAP2K3 MAP3K13 MARK2 MATCAP1 MBD6 MBOAT2 MCL1 MCM9 MCUR1 MDM2 MEAK7 MED1 MED17 MED24 MEN1 MET METTL16 METTL17 METTL23 METTL6 MGME1 MGRN1 MIEN1 MMP19 MMP8 MNMIP1 MOCS3 MPO MPZ MRM1 MRM3 MRPS11 MRTFB MS4A3 MS4A6A MSANTD4 MSC MSL1 MSMO1 MSRB1 MTA3 MTM1 MTPN MUC17 MXI1 MYO19 MYO5C MYO6 NAMPT NAPEPLD NAT10 NBEA NBPF15 NBPF20 NCK2 NCOA2 NDFIP1 NDRG2 NDUFA5 NDUFAF5 NECAP2 NECTIN4 NEDD4L NELFCD NEURL1 NEUROG2 NFRKB NHLRC3 NIM1K NKAPD1 NKIRAS2 NOL11 NOL7 NOXA1 NPAT NPR2 NQO1 NR2C2 NSMCE2 NTHL1 NUDCD3 NUDT6 NUFIP1 NUP153 NUP98 OGG1 OPRD1 ORMDL3 OSER1 OTUD7B OTX1 OXLD1 P2RX6 P3H1 PAFAH1B2 PAK1IP1 PAM PARP1 PARVA PATJ PCDHB10 PCDHB14 PCID2 PCTP PCYOX1L PDAP1 PDLIM1 PEBP1 PEDS1 PFKM PGAP2 PGAP3 PHC2 PHF5A PHLDA3 PHOSPHO1 PIM1 PIP4K2B PIP4P2 PIP5K1A PLBD2 PLEKHA7 PLEKHG3 PLPBP PLPP5 PLXNA1 PLXNB2 PMAIP1 PNMT PNPLA8 PNPO POLB POLG POLG2 POLH POLK POU2AF3 PPM1D PPP1R11 PPP1R27 PPP1R35 PPP2R1B PPP6R2 PRDM10 PRELID3B PRNP PROSER1 PRP4K PRPF8 PRSS57 PRTN3 PRUNE1 PSMC2 PSMD3 PSMF1 PTCD2 PTCHD4 PTP4A2 PTPN1 RAB11FIP5 RAB17 RAB3GAP1 RAB44 RAB5A RAC1 RAE1 RALGDS RALY RANBP9 RARS2 RB1 RBBP4 RBL1 RBM26 RBM48 RBMX RCC2 RCOR1 RDH10 REXO4 RFX5 RGP1 RGS2 RHEBL1 RINT1 RIOK1 RIOK3 RIPK1 RNASE1 RNASE2 RNF103 RNF11 RNF214 RNLS RPL19 RPL22L1 RPP40 RPRD1B RPS21 RPS25 RPS27L RPUSD4 RRM2B RSPO2 RTF2 RUNDC3B SACK1D SAMHD1 SARS2 SART1 SBF1 SC5D SCGB1A1 SCGB2A2 SDHAF3 SDK1 SEPTIN6 SERINC1 SESN1 SETD4 SF3A1 SFT2D2 SGPP1 SH2B3 SH3BGRL SH3BP5 SHC4 SHF SIDT2 SIGLEC12 SIRPB2 SLC16A3 SLC16A7 SLC1A2 SLC20A2 SLC25A15 SLC2A1 SLC2A8 SLC35B3 SLC35D1 SLC35F2 SLC35F6 SLC39A10 SLC39A4 SLC44A4 SLC6A20 SLC7A11 SLFN11 SLFN13 SMARCD2 SMARCE1 SMG8 SMIM13 SMIM8 SMURF1 SNRNP48 SNX5 SORD SOWAHC SPATA18 SPEN SPIB SPINT2 SPOUT1 SPRY2 SPRY3 SPRY4 SPSB1 SRPRA SRPX SRSF6 SRSF8 SSR1 SSRP1 ST7 STARD3 STARD9 STAU1 STEAP1B STK4 STRBP STT3A STX12 STX16 STX1B STXBP6 STYK1 SUCLG2 SULT1C4 SULT2B1 SUMO1 SUPT6H SV2B SWAP70 SYNE2 SYPL1 SYS1 SYT16 TACO1 TADA1 TAF11 TAF13 TAF4 TAF6L TBC1D22B TBC1D7 TBX1 TBX2 TCAF1 TCAP TCP11L2 TCTN1 TEAD1 TFPI TGDS TGIF2 THAP5 THRAP3 TIGAR TIMM8B TLE5 TMCC1 TMCC3 TMEM101 TMEM11 TMEM131 TMEM14A TMEM14B TMEM14C TMEM177 TMEM183A TMEM236 TMEM237 TMEM248 TMEM263 TMLHE TMPRSS4 TMTC4 TMX3 TNF TNFRSF10B TNS2 TOM1 TOP1 TOP2B TOP6BL TP53BP1 TP53INP1 TP53INP2 TPM4 TPP2 TPRG1 TRA2B TRAF5 TRAFD1 TRAPPC14 TRIAP1 TRIM22 TRIM39 TRIM47 TRIQK TSC22D4 TSEN54 TSLIG3B TSPYL2 TTI1 TTI2 TUBD1 TUBGCP3 TUBGCP4 TXNRD1 TYMP UBE2G1 UBE2M UBE2V1 UBE4A UBFD1 UBR4 UGT1A1 UGT1A10 UGT1A6 UGT1A7 UGT1A9 ULK2 UMODL1 UPF3A UPK3B UQCRFS1 URB2 URGCP USP28 USP40 UST UTP14C VAPB VCAN VCF1 VMP1 VPS11 VPS18 VPS26B VPS50 VPS51 VPS52 VWA8 WASF2 WASL WDTC1 WHR1 WIPF2 WNT9A WRAP73 WRNIP1 WWP1 XDH XPC XRN2 YTHDC1 YWHAB ZBTB16 ZBTB44 ZC2HC1A ZC3H13 ZC3H4 ZDHHC16 ZFP3 ZKSCAN5 ZKSCAN8 ZMAT3 ZMAT5 ZNF114 ZNF184 ZNF195 ZNF2 ZNF202 ZNF205 ZNF219 ZNF232 ZNF275 ZNF292 ZNF302 ZNF322 ZNF394 ZNF485 ZNF543 ZNF564 ZNF641 ZNF670 ZNF747 ZNF764 ZNF770 ZNF786 ZNF805 ZNHIT2 ZPR1 ZSCAN29 ZW10 ZXDB ZYX
Column: MSB-16-e9405-s007.xlsx-Dataset_EV6-GeneSymbol
Caption: identified considerably fewer associations with the PPI neighbours of the drug target (Fig 2B; **Dataset EV6**)  Dataset EV6  Click here for additional data file

Genes (249): AARS2 AHCYL1 AKAP19 AKT1 AKT2 ALAD ARF5 ATG9A ATOH1 ATR ATRIP B4GALT7 BCL10 BCL11A BCL2 BCL2L1 BIRC2 BMPR1A BRAF BRD2 CAMSAP1 CARD9 CAV1 CBLC CCDC126 CCIN CCND1 CCNE1 CD86 CDC37 CDIN1 CDKN2C CHD1 CHEK1 CHST8 CITED2 CMIP CNPY2 COQ7 CPD CRKL CTNNB1 CTSH DCTN2 DDX31 DEUP1 DYNC2H1 EFR3A EGFR ELAVL1 ERBB2 ERBB3 ERCC8 ESR1 EXT1 EXT2 EXTL3 FCHO2 FCHSD1 FECH FEN1 FGFR1 FGFR2 FGFR4 FKBP14 FLI1 FLT3 FOXA1 FOXK1 FURIN GAB1 GAB2 GART GATA3 GET4 GGT6 GLCE GLS GPATCH1 GRB2 GTPBP4 H2BC18 HAP1 HDAC1 HIGD2A HIPK3 HNF1A HOXD8 HSP90B1 HUS1 IGF1R IGSF6 IRF8 IRS1 IRS2 ISCA1 ISL1 ITGA3 JAML KAT5 KBTBD2 KLB KRAS L3MBTL3 LAMTOR4 LEAP2 LIF LRP8 LTA4H LZTR1 M1AP MAP3K7 MAPK1 MAPKAP1 MARCHF5 MATN4 MC5R MCL1 MDM2 MDM4 MED24 MED9 MEF2D MET MFN2 MIEN1 MITF MLST8 MMS22L MTOR MTPAP NARS2 NDUFA3 NDUFS5 NDUFS7 NFATC2 NFE2L2 NR5A2 NRBP2 OCM ORC6 PAK2 PARD3 PBX2 PCDHB12 PCM1 PDCL PDE10A PEA15 PEDS1 PGAP3 PHLDA3 PIK3CA PIK3CB PITX1 PKMYT1 PLCG2 PNKD PNPT1 PPM1D PPP6C PRR18 PTEN PTK2 PTPA PTPN11 PTPRC RAD1 RAD17 RAD9A RAF1 RBM17 RCOR1 RECK RHEB RHNO1 RICTOR RMDN2 RNF183 RNF216 RNF31 RNH1 RPTOR SACM1L SEPHS2 SHC1 SHOC2 SIK3 SIRPB1 SKP2 SLAMF9 SLC16A1 SLC22A17 SLC33A1 SLC35B2 SLC39A11 SLC39A7 SMARCD2 SNX27 SOS1 SPAG1 SPDEF SPTSSA ST18 STAC2 STAG1 STAT5B STT3A STX4 STXBP3 SYNGR2 TADA2A TFAP2A TFAP2C TIMM13 TIPARP TIPIN TIPRL TLCD3A TMEM161B TOLLIP TP53 TP53BP1 TP63 TPD52L1 TRAF2 TRIM71 TRIM8 TSHZ1 TTC21A TTC36 TUBGCP3 UBE2J2 UBE2T UBE3B UROS USP28 USP7 USP8 VHL VPS26A WNT7B WSB1 WSB2 WT1 YME1L1 ZBTB10 ZEB2 ZNF253
Column: MSB-16-e9405-s009.xlsx-Dataset_EV8-GeneSymbol
Caption: associations (FDR < 10%) were identified with genomic (Dataset EV7) and gene expression features (**Dataset EV8**)  Dataset EV8  Click here for additional data file

Genes (1911): A1CF AAK1 AASDHPPT ABCB1 ABCB10 ABCB4 ABCB6 ABCC11 ABCG2 ABHD13 ABHD17C ABI1 ABL1 ABR ABT1 ACAA1 ACADS ACAT1 ACBD5 ACBD6 ACOT9 ACSL4 ACTA2 ACTC1 ACTR6 ACVR2A ADGRB2 ADGRD1 ADK ADRB3 AEBP1 AEN AFAP1 AFF1 AGAP1 AGAP3 AGO4 AGPAT1 AGPAT4 AGPS AGTRAP AHCY AHCYL1 AHI1 AHR AHSG AICDA AIF1L AIFM2 AIG1 AJUBA AK1 AKAP10 AKAP11 AKAP6 AKR1B10 AKR1B15 AKR1C1 AKR1C2 AKR1C3 AKR7A3 AKT1 AKT2 ALDH3A1 ALG11 ALG5 ALG9 ALKBH8 ALOX15B AMPD1 AMTN ANKFY1 ANKIB1 ANKMY2 ANKRD10 ANKRD16 ANKRD30B ANKRD37 ANKRD39 ANKRD50 ANKRD54 ANKRD9 ANO10 ANP32A ANXA1 ANXA11 ANXA13 ANXA2 AP1AR AP1M2 AP3M1 AP3S2 AP4B1 AP4S1 APBB2 APIP APOD APOL4 APOM APOOL APPBP2 APPL2 ARCN1 ARF1 ARFGEF2 ARGLU1 ARHGAP10 ARHGAP12 ARHGAP18 ARHGAP21 ARHGAP24 ARHGAP26 ARHGAP32 ARHGAP36 ARHGAP39 ARHGAP5 ARHGEF11 ARHGEF7 ARID1A ARL14 ARL14EPL ARL15 ARL4A ARMCX5 ARPC4-TTLL3 ARPP19 ART3 ASAP2 ASB1 ASB13 ASB8 ASCC3 ASGR2 ASH2L ASPHD2 ASTE1 ASXL2 ATG9A ATIC ATM ATN1 ATOH1 ATOX1 ATP11C ATP2A1 ATP5F1C ATP5MF ATP6V0E2 ATP7B ATRAID ATXN2 ATXN7L1 AUTS2 AXIN2 AZU1 B3GLCT B4GALT6 BAG6 BAHCC1 BAIAP2 BAK1 BAX BBC3 BBX BCAR1 BCAS3 BCAT2 BCKDK BCL2 BCL2L1 BCL2L11 BCOR BCR BDNF BDP1 BET1L BEX2 BHLHE40 BIK BIRC3 BIRC5 BIRC7 BIVM BLCAP BLOC1S2 BLOC1S5 BLTP2 BLVRA BMAL1 BMI1 BNIP1 BNIPL BOLA1 BORA BPGM BPHL BPI BRD2 BRD3 BRD7 BRI3 BRIP1 BSDC1 BTBD3 BTG2 BTG3 BUB1 BUD13 BUD31 C14orf119 C15orf40 C17orf58 C19orf12 C19orf47 C1orf198 C1orf216 C1orf56 C21orf91 C2orf42 C2orf68 C5AR2 C6orf62 C6orf89 C7orf57 C8orf76 CACNA1A CACNA2D4 CALML5 CAMK2D CAMK2G CAMLG CAMSAP2 CAP2 CAPG CAPN15 CAPN2 CAPN3 CAPNS1 CAPS CAPZA1 CAPZA2 CAPZB CARD9 CARS2 CASC3 CASD1 CAST CAV2 CBR3 CBX1 CBX7 CBY1 CCDC112 CCDC159 CCDC170 CCDC34 CCDC47 CCDC51 CCDC7 CCDC71 CCDC82 CCDC88A CCDC97 CCK CCNB1 CCNB2 CCND1 CCND2 CCNE1 CCNO CCNY CCR10 CD164 CD180 CD200 CD22 CD2AP CD300LF CD3G CD48 CD59 CD99 CDC123 CDC14A CDC16 CDC25C CDC42BPA CDC42BPB CDC42SE1 CDC42SE2 CDC6 CDCA3 CDH10 CDH17 CDHR2 CDK1 CDK11B CDK12 CDK13 CDK2AP1 CDK4 CDK5RAP1 CDKN1A CDPF1 CDX1 CDYL CEBPD CEBPZOS CENATAC CENPA CENPH CEP104 CEP135 CEP152 CEP55 CEP63 CEP70 CEP95 CERCAM CERS4 CERS5 CES1 CFAP44 CFD CGGBP1 CHAMP1 CHM CHMP4B CHMP7 CHORDC1 CHRNA10 CHST12 CIAO2B CILK1 CISD3 CKAP2 CKAP4 CKB CKLF CLASP1 CLBA1 CLCN6 CLDN3 CLEC17A CLEC4E CLIP4 CLN5 CLNS1A CLPB CLPX CLTC CMTM8 CMTR1 CNGA1 COG3 COG6 COL11A2 COMMD10 COMMD3 COMMD6 COPS3 COQ7 CORO1C CORO2B COX10 COX6B1 COX6C CPLX2 CPNE1 CPNE2 CPNE5 CPOX CPSF7 CPTP CR1 CRBN CRTC3 CRY1 CSDC2 CSE1L CSF3R CSMD2 CSNK1G1 CSNK2B CSRP1 CST3 CSTF1 CTBP2 CTCF CTDSPL CTNNA1 CTNNBL1 CTNND1 CTNS CTR9 CTSB CTTN CTTNBP2NL CUL2 CUL4A CUL5 CWC25 CWF19L2 CXCL12 CXCL6 CYB561 CYB5D1 CYFIP1 CYFIP2 CYGB CYP4F11 CYP4F3 CYP4V2 CZIB DAB2IP DACT3 DAPP1 DBN1 DCAF17 DCAF4 DCAF7 DCD DCDC2 DCLRE1A DCLRE1C DCPH1 DCPS DCT DCTN2 DCUN1D2 DCUN1D5 DDAH1 DDB2 DDHD2 DDX10 DDX5 DDX50 DDX6 DDX60L DEK DENND10 DENND1A DENND4A DENND5A DGCR6L DHTKD1 DHX32 DHX35 DIAPH3 DIPK1A DIS3 DISC1 DKK2 DLAT DLG5 DLGAP5 DLL3 DLX1 DMAC2 DNA2 DNAAF2 DNAAF3 DNAH9 DNAI3 DNAJC1 DNAJC14 DNAJC3 DNAJC9 DNM1L DOCK2 DOCK7 DOK2 DOLPP1 DPAGT1 DPF2 DPH1 DPH6 DPM1 DPP8 DRAM1 DSN1 DSP DST DUSP16 DUSP3 DUSP6 DUSP9 DUT DYNLT2 DZIP3 EARS2 EBP ECI1 EDA2R EDC3 EDN3 EEF1E1 EEIG2 EFNA1 EFR3B EI24 EID2 EID3 EIF2S2 EIF3K EIF4EBP2 ELAC1 ELANE ELL ELOA ELOC EMC1 EMC8 EMD EME1 EMILIN1 EML6 EMP3 ENO2 ENTPD4 ENTPD6 EPB41L5 EPHA1 EPHX1 ERAL1 ERBB2 ERCC5 ERMAP ERP29 ERRFI1 ESF1 ESR1 ETFRF1 ETV4 ETV5 EXOC2 EXOC6 EXOSC1 EXOSC8 EZH2 F2RL2 FADD FADS1 FAHD1 FAM156A FAM174A FAM222B FANCA FANCI FAR1 FARS2 FAS FBH1 FBRSL1 FBXL20 FBXL3 FBXO2 FBXO21 FBXO22 FBXO25 FBXO38 FBXO9 FDX1 FDX2 FDXACB1 FDXR FECH FEM1C FERMT3 FERRY3 FGD5 FGD6 FGF2 FGFBP3 FGFR1OP2 FGFR2 FGL2 FKBP2 FKRP FNBP1L FNIP1 FOXD2 FOXJ2 FOXK2 FOXM1 FOXO3 FOXRED1 FREM1 FRMD8 FRY FUBP3 FUT7 FYTTD1 G6PD GAB2 GABPB1 GALK1 GAPVD1 GAS2L1 GATB GCG GCLC GCLM GDF15 GDI2 GDNF GEMIN5 GEN1 GFER GINS2 GK5 GLG1 GLRX5 GLUL GNA11 GNA13 GNAI3 GNAQ GNB2 GNG12 GNLY GNPDA1 GNPTAB GOLGA8N GOLGA8R GOLM1 GOLM2 GORASP1 GOT1 GPALPP1 GPAT3 GPATCH1 GPBP1L1 GPHN GPR180 GPR68 GPR75 GPR85 GPRASP1 GPX3 GRAMD1C GRB7 GREB1 GRHL3 GRN GSDMC GSR GSTK1 GTF2F2 GTF2H4 GTF2IRD1 GTF3A GTF3C4 GTPBP4 GZMA H2AC8 HABP2 HAPLN1 HDAC1 HDAC2 HDDC2 HDDC3 HDHD3 HEATR3 HEATR6 HEBP1 HEBP2 HECTD2 HELB HEMGN HEMK2 HEXB HGF HHAT HHIPL2 HIF1A HIKESHI HINFP HINT1 HIP1R HIRIP3 HIVEP2 HK1 HLA-DQB2 HMGN3 HMMR HNRNPA1L2 HNRNPU HOXB6 HPS3 HPX HROB HSD11B2 HSDL1 HSPA14 HSPA6 HSPB6 HSPH1 HYCC2 HYI HYKK HYOU1 IARS2 IDI1 IER5 IFIT5 IFRD1 IFT172 IFT43 IFT52 IFT56 IFT57 IFTAP IGF1R IGFBP4 IGFBPL1 IGFL2 IGHMBP2 IGLL1 IGLL5 IGSF21 IKBIP IKZF3 IL17RA IL2RA IL6ST ILRUN IMPACT INF2 ING1 ING3 INKA1 INPP5D INTS11 INTS14 INTS2 INTS4 INTU IPO5 IPO7 IQCC IQGAP1 IQGAP3 IRGQ IRS1 IRS2 ITFG1 ITGA2 ITGB5 ITGB6 ITIH2 ITPA ITPRIPL2 IYD IZUMO4 JADE3 JAK1 JAKMIP2 JMY JOSD1 JRKL KANK1 KAT5 KBTBD3 KBTBD6 KCNAB2 KCNJ14 KCNJ15 KCNMB3 KCNN2 KCNN3 KCTD11 KCTD7 KCTD9 KDM2B KDM5C KDM6A KHK KIAA0040 KIAA0319 KIAA0825 KIAA1671 KIAA1958 KIDINS220 KIF18B KIF1B KIF20A KIF21A KIF23 KIF4A KIF5B KIFBP KIN KISS1R KLF10 KLF3 KLHL11 KLHL21 KLHL23 KLHL25 KLHL27 KLHL36 KPNA2 KPNA3 KPNB1 KRABD5 KRAS KRI1 KRR1 LAMB3 LAMP1 LAMTOR4 LAPTM4A LARP4B LASP1 LATS2 LAX1 LCLAT1 LCMT2 LCOR LEKR1 LEO1 LETM2 LGALS3BP LGALSL LGI3 LHFPL2 LIG4 LILRA2 LILRB4 LIN54 LMAN2L LMTK1 LMTK2 LNX2 LRCH1 LRFN3 LRIG1 LRIG3 LRP11 LRP12 LRP6 LRRC14B LRRC41 LRRC8A LSM1 LSM2 LTBP1 LTO1 LUZP1 LY86 LY9 LY96 LYPD6 LYRM4 LYRM7 LZTFL1 LZTS1 M6PR MACROH2A1 MADD MAGI3 MAML3 MAN2C1 MAP2K3 MAP2K5 MAP3K6 MAP3K7CL MAP4K4 MAPK8 MARCHF7 MARCKS MARK2 MARVELD1 MATCAP1 MBD6 MBNL2 MBOAT2 MCL1 MCM9 MCMBP MCUR1 MDM2 MEAK7 MED1 MED11 MED12 MED13 MED16 MED17 MED21 MED24 MED29 MED4 MED9 MEIS1 MEN1 MET METTL1 METTL13 METTL16 METTL6 MFHAS1 MFN1 MGME1 MGRN1 MIA MICAL3 MIEF2 MIEN1 MIMS1 MINDY3 MIPEP MKKS MKS1 MLANA MLLT10 MLLT6 MLYCD MMP8 MN1 MOB3C MORC2 MORC4 MPEG1 MPO MPP3 MPST MPZ MPZL2 MREG MRM1 MRM3 MRPL13 MRPL18 MRPL46 MRPS11 MRPS12 MRPS16 MRPS31 MRPS35 MRTFB MS4A3 MS4A6A MSANTD4 MSC MSH2 MSL1 MSRB2 MT-ATP6 MT-CO1 MT-CO2 MT-CO3 MT-CYB MTA2 MTA3 MTCL2 MTPAP MTRF1 MUC17 MUCL3 MXI1 MYCBP2 MYEF2 MYO18A MYO19 MYO1A MYO1F MYO5C MYO6 MYT1 MZB1 MZT1 N4BP2L2 NAA16 NAALADL1 NAPEPLD NAT10 NAXD NBEA NBPF15 NBPF3 NCAPG NCAPH NCK2 NCKAP1 NCKAP1L NCOA3 NDC80 NDFIP1 NDFIP2 NDRG2 NDUFA5 NDUFAF6 NECAP2 NECTIN2 NECTIN4 NEDD4L NEIL1 NEK2 NEK8 NENF NET1 NEU1 NEURL1 NEURL1B NEUROG2 NFRKB NFYB NGRN NHLRC3 NHSL1 NHSL3 NIBAN2 NINJ1 NIPAL3 NKAPD1 NLRC3 NME4 NMRAL1 NOL7 NOL9 NOTCH2 NOXA1 NPAS1 NPAT NPDC1 NPR2 NPR3 NR0B1 NR2C2 NRAS NRBP1 NRM NRSN2 NSG1 NSMCE2 NSMF NSRP1 NSUN5 NSUN6 NTHL1 NTPCR NUDT5 NUDT6 NUF2 NUFIP1 NUP153 NUP88 NUP98 NXPH1 NXPH4 OAS3 OAT OBI1 OCRL ODAD3 ODF2L OGG1 OLIG1 OPRD1 OPTN ORMDL3 OS9 OSGIN1 OSMR OSTF1 OTUD7B OTX1 OXR1 P3H1 PABPC5 PACSIN1 PAF1 PAFAH1B2 PAFAH1B3 PAGR1 PAIP2B PAK1 PAK1IP1 PAK4 PALS1 PAM PAN3 PARD3 PARP1 PARP14 PARPBP PATJ PAWR PBK PC PCCA PCDHB10 PCDHGA4 PCGF2 PCID2 PCLAF PCTP PCYOX1 PCYOX1L PDAP1 PDCD2 PDCD5 PDCD7 PDHX PDIA5 PDS5B PDZD7 PEBP1 PEMT PEPD PERP PEX5 PEX7 PFKM PFKP PGAP2 PGAP3 PGC PGD PGM1 PGP PHACTR2 PHB2 PHC2 PHF10 PHF12 PHF19 PHF20 PHF5A PHF8 PHGR1 PHLDA3 PHOSPHO1 PHPT1 PHTF1 PHYH PIAS4 PIBF1 PIGBOS1 PIGT PIM1 PIM2 PIP4K2B PIP4K2C PIP4P2 PIP5K1A PITX1 PJA1 PKD2 PKIB PKP4 PLA2G12A PLBD2 PLCH1 PLD3 PLEKHA4 PLEKHA7 PLEKHA8 PLEKHF2 PLEKHG3 PLEKHG5 PLEKHO1 PLK3 PLK4 PLPBP PLPP5 PLS1 PLXNA1 PLXNB2 PMAIP1 PMEL PMP2 PNMA1 PNMT PNPLA8 POLDIP2 POLG POLG2 POLH POLK POLR1D POLR2A POLR2F POLR2I POMGNT2 POP4 POU2AF3 PPCS PPFIA1 PPM1D PPM1G PPM1H PPP1R11 PPP1R16B PPP1R1B PPP1R26 PPP1R27 PPP1R35 PPP2R1B PPP2R5C PPP6R2 PRAM1 PRC1 PRDM10 PRDM2 PRDM7 PRELID3A PRIM1 PRKCSH PRNP PROSER1 PRP4K PRPF18 PRPF31 PRPF8 PRPS2 PRR4 PRSS57 PRTN3 PRUNE1 PSD3 PSEN2 PSENEN PSMB3 PSMB5 PSMB8 PSMC2 PSMC4 PSMD3 PSMD8 PSMF1 PTCHD4 PTK2 PTK2B PTP4A2 PTPDC1 PTPN1 PTPN3 PTPRF PTPRK PUM2 PWWP2B PXN PYCR1 PYGL QRSL1 RAB11FIP5 RAB15 RAB17 RAB18 RAB3GAP1 RAB43 RAB44 RAB5A RACGAP1 RALB RALGDS RALY RANBP9 RAP2A RAPGEF1 RAPGEF6 RAPH1 RARS2 RASGRP4 RASSF3 RAVER2 RB1 RBBP4 RBFOX2 RBL1 RBM15B RBM17 RBM24 RBM26 RBM42 RBM48 RBM5 RBMX RCAN3 RCBTB2 RCC2 RCN2 RCOR1 RDH10 RECK RECQL REEP2 REXO2 REXO4 RFX5 RFXAP RGMB RGP1 RGS1 RGS13 RGS2 RHEBL1 RHOB RHOC RHPN2 RIC8A RIC8B RILPL1 RIMS3 RING1 RINT1 RIOK1 RIOK3 RIPK1 RIPOR1 RMND1 RNASE1 RNASE10 RNASE2 RNASEH2B RNF214 RNGTT RNLS RNPEP RPL19 RPL21 RPL22L1 RPL26 RPL4 RPP38 RPP40 RPRD1B RPS16 RPS19 RPS21 RPS27L RPS6KB1 RPSA RPUSD4 RRAGB RRM2B RSAD1 RSF1 RSPO2 RSPRY1 RTF2 RTKN RTN4IP1 RUFY3 RUNDC3B RXRG RYK S100A10 S100A6 S1PR2 S1PR4 SACK1D SACM1L SAMD4B SAMHD1 SAP18 SARS2 SART1 SASS6 SAT2 SBF1 SC5D SCAMP3 SCARB2 SCGB1A1 SCGB1D2 SCGB2A2 SCNN1A SCO1 SCOC SCRG1 SCRN1 SCX SDC3 SDF2 SDHAF1 SDHAF3 SEC11A SEC14L2 SEH1L SENP3 SEPTIN8 SEPTIN9 SERINC1 SERPINB6 SERPINH1 SESN1 SETD4 SF3A1 SF3A2 SFT2D2 SFXN3 SGO1 SGPP1 SH2B3 SH3BGRL SH3PXD2A SH3RF2 SHB SHC4 SHF SHROOM1 SHROOM3 SIAH2 SIDT2 SIGLEC12 SIN3A SIRAL1 SIRPB2 SIRT2 SKA1 SLC12A3 SLC12A4 SLC16A1 SLC16A13 SLC16A3 SLC16A7 SLC18B1 SLC20A2 SLC22A5 SLC24A5 SLC25A12 SLC25A13 SLC25A15 SLC25A20 SLC25A24 SLC25A29 SLC25A43 SLC2A8 SLC30A6 SLC30A7 SLC35A4 SLC35F2 SLC35F6 SLC35G1 SLC37A3 SLC38A1 SLC38A6 SLC39A10 SLC39A4 SLC41A2 SLC44A1 SLC44A4 SLC4A2 SLC71A1 SLC7A1 SLC7A11 SLC9A7 SLC9D1 SLFN11 SLX4IP SMAD1 SMAD6 SMARCD2 SMARCE1 SMG5 SMIM13 SMIM8 SMPD2 SMURF1 SNAP47 SNAPC2 SNED1 SNPH SNRNP48 SNRPA1 SNTB2 SNX1 SNX10 SNX14 SNX15 SNX17 SNX19 SNX25 SNX3 SNX5 SNX7 SNX9 SOAT1 SOCS1 SORD SOWAHC SOX10 SP110 SP3 SPATA18 SPATA2 SPATS2L SPC25 SPEN SPG7 SPIB SPIN2B SPINT2 SPN SPPL3 SPR SPRED1 SPRY2 SPRY3 SPRY4 SPSB1 SPTBN1 SRD5A1 SRPRA SRPX SRSF6 SRSF8 SRXN1 SSR1 SSRP1 SSU72 ST3GAL3 ST3GAL5 ST7 ST7L STAG2 STAM STAR STARD3 STARD9 STAU1 STEAP1B STK11IP STK24 STK3 STK31 STK35 STK38L STK39 STK4 STMN4 STON2 STPG1 STT3A STX12 STX16 STX1B STX3 STXBP5 STXBP6 STYK1 SUCLA2 SUCLG2 SUGT1 SULT1C4 SULT2B1 SUMO1 SUN1 SUPT20H SUPT5H SUPT6H SV2B SWAP70 SYF2 SYNCRIP SYNE2 SYNJ2BP SYS1 SYT16 TACC1 TADA1 TAF11 TAF13 TAF3 TAF4 TAF6L TANC1 TANC2 TAOK1 TAP1 TAP2 TARS3 TASOR2 TATDN2 TBC1D12 TBC1D13 TBC1D22B TBC1D7 TBC1D8 TBCB TBX1 TBX2 TBX5 TCAP TCEAL1 TCEAL4 TCL1B TCP11L2 TCTN1 TDP1 TDP2 TDRD3 TEAD1 TEAD4 TEDC2 TF TFAP2B TFCP2 TFDP1 TFDP2 TFF1 TFPI TGDS TGFB3 TGIF1 TGIF2 TGM3 THAP5 THAP8 THNSL1 THRAP3 TIGAR TIMM50 TIMM8B TIMMDC1 TIPARP TJP1 TK1 TKT TLCD4 TLE3 TLNRD1 TM4SF20 TM7SF3 TM9SF2 TMCC3 TMEFF2 TMEM101 TMEM11 TMEM121B TMEM132D TMEM14A TMEM14B TMEM14C TMEM150A TMEM167B TMEM17 TMEM177 TMEM236 TMEM237 TMEM240 TMEM256 TMEM263 TMEM50A TMEM54 TMLHE TMPRSS4 TMSB4X TMTC4 TMX3 TNF TNFAIP1 TNFRSF10B TNFRSF12A TNFRSF13C TNIP3 TNS2 TOM1L1 TOMM40 TOP2A TOP2B TOP6BL TOX2 TP53BP2 TP53INP1 TP53INP2 TPCN2 TPM4 TPMT TPP2 TPT1 TRA2A TRA2B TRAF4 TRAF5 TRAFD1 TRAPPC14 TRIAP1 TRIM16 TRIM21 TRIM22 TRIM3 TRIM32 TRIM37 TRIM39 TRIM44 TRIM47 TRIM5 TRIM72 TRIM9 TRIO TRIP10 TRMT44 TRNT1 TROAP TRPM1 TSC1 TSC22D3 TSC22D4 TSLIG3B TSN TSPAN7 TSPYL2 TST TTC1 TTC12 TTC21B TTC23 TTC24 TTC8 TTI1 TTK TTR TUBB4A TUBD1 TUBG2 TUBGCP3 TVP23B TXNRD1 TXNRD3 TYMP TYR TYROBP UBAC2 UBE2C UBE2G1 UBE2J2 UBE2M UBE2T UBE2V1 UBE3B UBE4A UBFD1 UBL4A UBLCP1 UBR4 UBXN4 UCHL3 UCK1 UCN2 UEVLD UFM1 UFSP1 UGDH UGGT2 UGT1A10 ULK2 UNC13B UNC5C UNKL UPF2 UPF3A UPK3B UQCC2 UQCRH URB2 URGCP URI1 USO1 USP28 USP35 USP38 USP40 USP6 USPL1 UST UTP14C VANGL1 VAPB VAV2 VCAN VEGFD VGF VMA12 VMP1 VPS11 VPS18 VPS26B VPS26C VPS36 VPS51 VPS52 VTI1B VWA8 WAC WASF2 WASHC5 WASL WBP4 WDFY3 WDR37 WDR5 WDR6 WDSUB1 WDTC1 WFS1 WHR1 WIPF2 WNT9A WRAP73 WRNIP1 WTAP WWP1 XDH XPC XPNPEP1 XPO4 XRN1 YAP1 YARS2 YES1 YIPF5 YME1L1 YOD1 YWHAB ZBED8L ZBTB12 ZBTB16 ZBTB18 ZBTB2 ZBTB34 ZBTB41 ZBTB42 ZBTB44 ZBTB5 ZBTB8A ZC3H13 ZC3H4 ZC3HAV1L ZCCHC2 ZDHHC16 ZDHHC20 ZDHHC24 ZDHHC4 ZGLP1 ZHX1-C8orf76 ZKSCAN4 ZKSCAN5 ZKSCAN8 ZMAT3 ZMAT5 ZMYND11 ZNF101 ZNF114 ZNF182 ZNF184 ZNF195 ZNF2 ZNF202 ZNF205 ZNF211 ZNF222 ZNF225 ZNF232 ZNF234 ZNF275 ZNF292 ZNF32 ZNF322 ZNF35 ZNF354B ZNF394 ZNF428 ZNF44 ZNF443 ZNF445 ZNF48 ZNF485 ZNF493 ZNF543 ZNF548 ZNF564 ZNF565 ZNF576 ZNF596 ZNF619 ZNF620 ZNF641 ZNF669 ZNF670 ZNF724 ZNF730 ZNF738 ZNF74 ZNF747 ZNF764 ZNF77 ZNF780A ZNF786 ZNF789 ZNF800 ZNF805 ZNF823 ZNF827 ZNF852 ZNHIT2 ZNRD2 ZPR1 ZSCAN21 ZSCAN25 ZSWIM7 ZW10 ZWINT ZXDA ZXDB ZYX ZZEF1
Column: MSB-16-e9405-s009.xlsx-Dataset_EV8-x_feature
Caption: associations (FDR < 10%) were identified with genomic (Dataset EV7) and gene expression features (**Dataset EV8**)  Dataset EV8  Click here for additional data file

Genes (296): AARS2 ADSS2 AHCYL1 AKAP19 AKT1 AKT2 ALAD ARF5 ARHGAP10 ARHGEF7 ATG9A ATOH1 ATP5IF1 ATR ATRIP B3GALT6 B4GALT7 BACH1 BCL10 BCL11A BCL2 BCL2L1 BIRC2 BMPR1A BRAF BRD2 C8B CAMSAP1 CARD9 CAV1 CBLC CCDC126 CCIN CCND1 CCNE1 CD86 CDC37 CDIN1 CDKN2C CEACAM16 CGREF1 CHD1 CHEK1 CHST8 CIT CITED2 CMIP CNPY2 COQ7 CPD CRADD CRKL CTNNB1 CTSH CYP2S1 DCAF8 DCTN2 DDX31 DEUP1 DLST DSCC1 DYNC2H1 EFR3A EGFR ELAVL1 ENTREP1 ERBB2 ERBB3 ERCC8 ESR1 EXT1 EXT2 EXTL3 FCHO2 FCHSD1 FECH FEN1 FGFR1 FGFR2 FGFR4 FKBP14 FLI1 FLT3 FOXA1 FOXK1 FRS2 FURIN GAB1 GAB2 GART GATA3 GET4 GGT6 GLCE GLS GPATCH1 GRB2 GTPBP4 H2BC18 HAP1 HDAC1 HIC1 HIGD2A HIPK3 HLA-E HNF1A HOPX HOXD8 HSP90B1 HUS1 IGF1R IGSF6 IRF8 IRS1 IRS2 ISCA1 ISL1 ITGA3 JAML KAT5 KBTBD2 KLB KLF5 KRAS KRT31 L3MBTL3 LAMTOR2 LAMTOR4 LEAP2 LIF LRP8 LTA4H LZTR1 M1AP MAP3K7 MAPK1 MAPKAP1 MAPRE3 MARCHF5 MATN4 MC5R MCL1 MDM2 MDM4 MED24 MED9 MEF2D MEP1A MET MFN2 MIEN1 MITF MLST8 MMS22L MTOR MTPAP MYOZ1 NARS2 NDUFA3 NDUFS1 NDUFS5 NDUFS7 NFATC2 NFE2L2 NR5A2 NRBP2 OCM ORC6 PAK2 PARD3 PBX2 PCDHB12 PCM1 PDCL PDE10A PEA15 PEDS1 PGAP3 PHLDA3 PIK3CA PIK3CB PITX1 PKMYT1 PLCG2 PNKD PNPT1 PPM1D PPP6C PRR18 PSG3 PTDSS2 PTEN PTK2 PTPA PTPN11 PTPRC RAD1 RAD17 RAD9A RAF1 RBM17 RCOR1 RECK RHEB RHNO1 RICTOR RMDN2 RNASE7 RNF183 RNF216 RNF31 RNH1 RPTOR SACM1L SEMA6C SEPHS2 SETBP1 SHC1 SHOC2 SIK3 SIRPB1 SKP2 SLAMF9 SLC16A1 SLC22A17 SLC33A1 SLC35B2 SLC39A1 SLC39A11 SLC39A7 SMARCD2 SNX27 SOAT1 SOS1 SPAG1 SPDEF SPTSSA SSR2 ST18 STAC2 STAG1 STAT5B STT3A STX4 STXBP3 SYNGR2 TADA2A TEX47 TFAP2A TFAP2C TIMM13 TIPARP TIPIN TIPRL TLCD3A TMEM161B TMEM179B TMEM223 TOLLIP TP53 TP53BP1 TP63 TPD52L1 TRAF2 TRAF3IP2 TRIM71 TRIM8 TSHZ1 TTC21A TTC36 TUBD1 TUBGCP3 UBE2J2 UBE2T UBE3B UGCG UGDH URM1 UROS USP28 USP7 USP8 VAMP5 VHL VPS26A VPS37D WNT7B WSB1 WSB2 WT1 YME1L1 ZBTB10 ZEB2 ZNF100 ZNF117 ZNF253
Column: MSB-16-e9405-s006.xlsx-Dataset_EV5-GeneSymbol
Caption: were considered in the models. We identified 865 significant associations (FDR‐adjusted P‐value < 10%, **Dataset EV5**)  Dataset EV5  Click here for additional data file

Paper: PMC7336273
